Paper: PMC12712029
Source: Rummagene, which extracts columns of genes from supplementary tables. Genes are given as human symbols even where the study used another organism, and not in the table's order.

Column: 10753_2025_2397_MOESM1_ESM.pdf-0-ADIPOQ
Genes (9): FCGR2B CD47 TGM2 PTEN PECAM1 SCARB1 IL6 CSF2 MBL2

Column: 10753_2025_2397_MOESM1_ESM.pdf-0-AGER
Genes (8): CEACAM3 RAB5A TICAM1 PIK3CB SERPINE1 CSK MCOLN3 IQSEC1

Column: 10753_2025_2397_MOESM1_ESM.pdf-0-ANXA1
Genes (8): MERTK TLR3 CLEC7A ITGAM FYN CYP2S1 PIP5K1A SFTPD

Column: 10753_2025_2397_MOESM1_ESM.pdf-0-AXL
Genes (9): GULP1 DOCK1 TLR9 ITGAV CLIC4 RAC1 PLA2G4A MFGE8 SIGLEC1

Column: 10753_2025_2397_MOESM1_ESM.pdf-0-C3
Genes (8): PLA2G5 DOCK2 RAC2 ITGB2 IFNG MIF CNN2 TNF

Column: 10753_2025_2397_MOESM1_ESM.pdf-0-CALR
Genes (9): STAB2 MSN LTBR PLD1 RALA IL10 COLEC12 TNFSF11 ELMO1

Column: 10753_2025_2397_MOESM1_ESM.pdf-0-CD14
Genes (9): CRK STX18 LYN VAV1 MYD88 PLD2 RALB FAS IL1B

Column: 10753_2025_2397_MOESM1_ESM.pdf-0-CD36
Genes (9): WAS IL33R SYK FCER1G MAPK14 NOD1 RAPGEF3 CRP PRKCE

Column: 10753_2025_2397_MOESM1_ESM.pdf-0-CD44
Genes (9): CSF1 WNT5A NOD2 IL2 PROS1 FCGR1A RHOA MARCO TBP
